Gene lists read by software from the paper's tables and supplementary files (Rummagene). Names were converted to human gene symbols, whatever the organism studied; row order is not kept.

Genes (6): GAPDH, HMOX1, MMP13, MMP2, MMP9, NQO1
Column: 12989_2022_Article_472.nxml--Gene
Caption: seeded into a 6well plate with glass coverslips at a density of 5 × **1**  The sequence of primers used for real-time quantitative PCRGAPDHMMP2MMP9MMP13Nrf2HO-1NQO1

Paper: PMC9026692
